Paper: PMC10612517
Gene lists read by software from the paper's tables and supplementary files (Rummagene). Names were converted to human gene symbols, whatever the organism studied; row order is not kept.

Column: ndt-19-2241.nxml--Unnamed_0
Caption: 0.076; 12.650 (5.015, 27.730) vs 15.360 (9.430, 26.600), z = −0.683, P = 0.494 (**Table 4**)  Intra-Electrode Theta Power Before Treatment in the Responders and Non-RespondersM (QL, QU)C3C4F3F4F7F8
Genes (5): C3, C4A, F3, F7, F8
